Paper: PMC4525178 (part 3 of 4)
Source: Rummagene, which extracts columns of genes from supplementary tables. Genes are given as human symbols even where the study used another organism, and not in the table's order.

Column: ncomms8866-s3.xlsx-STRING_binding-Ligand_ApprovedSymbol
Caption: Supplementary Data 2Curated and putative ligand-receptor pairs in human
Genes (471): REN, CCL13, SPINK1, IL16, MATN1, TNC, INHBB, VEGFA, BGN, BDNF, HLA-C, SHANK1, SAA1, CCN2, NPY, PPY, GDF5, SEMA4D, ALB, NTNG1, APOE, NTF4, CD5L, IL12B, BCAN, GAL, ICAM4, POMC, COL6A1, L1CAM, CD34, PDGFC, IFNA6, CDH1, EDIL3, IL23A, VTN, EFNA3, ANOS1, FGA, GDF11, TIMP1, GCG, SFTPD, AFDN, KNG1, RGMA, FBN1, IAPP, EDN1, NID1, LAMB3, WNT7B, PMCH, COL6A2, GNB3, AGRP, LAMC1, TFPI, HAS2, SPP1, IL20, TNFSF8, APOD, NMU, EGFL8, LAMC3, F13A1, GREM1, PTHLH, RAET1E, UCN, FLT3LG, CSHL1, MMP7, NPB, TNFSF4, HCRT, IFNA16, NPPC, FGF10, CXCL9, DLL1, EFNA2, NTNG2, CSF2, NCAM1, RSPO3, SEMA6A, LTA, COL5A1, CGN, VEGFB, LAMA1, CALM3, CFAP276, FGF4, PF4, ZP3, FGF3, FAT4, CTHRC1, SEMA3C, EFNA5, EDN2, F7, FGF23, RGMB, CXCL8, IFNW1, IL1A, CXCL1, IFNA2, CCL28, ICAM5, THBS1, PLAU, COL4A4, SFRP1, IL26, RELN, DHH, EFNB1, SST, SEMA6D, BMP7, ANGPT4, RARRES2, RSPO1, AREG, IL21, NLGN1, PAPLN, IL22, FSHB, QDPR, DKK2, PLG, IFNB1, UBA52, UCN2, PDGFB, SEMA3G, LPA, DSCAM, SOST, IL6, LYPD3, LCN2, MFAP2, ECM1, F10, COL3A1, TIMP3, IFNL1, CALCA, TGM2, MELTF, ANGPTL4, TNFSF10, CCL3, CCL17, HHIPL2, PTGS2, NRG4, F2, TNFSF11, PDYN, DCN, SERPINC1, MDK, CCL19, CGB8, MIA, C4BPA, BMP5, COL7A1, SLIT2, PROK1, HLA-E, PGF, LYZ, VCAM1, PSPN, VEGFD, ADIPOQ, OLAH, VEGFC, THBS2, FGF7, HEBP1, IL3, TAC1, EFEMP1, CCL21, CXCL16, TGFB3, RIMS1, TSHB, CXCL6, APOB, IL1B, PKM, EDN3, IL34, IL13, ANGPTL3, NMS, OXT, PRLH, PDGFA, EFNB2, PLTP, HSP90B1, LACRT, CX3CL1, CXCL3, IL4, LAMC2, OSM, SPON2, LGALS3BP, BMP3, DKK1, SCT, COL1A1, CCL3L3, IL18, TNF, PTH, NPFF, MMP9, C3, SLPI, FGF13, CCN1, IL10, ANGPT2, SEMA3F, APP, GNRH2, MADCAM1, NPPB, IL17F, COL6A3, CD70, VCAN, C6orf15, WNT5A, FST, ICAM3, SHH, ADAM15, NRTN, TAC3, AMH, EFNA1, HRAS, LAMB1, INSL3, MFAP5, CALR, EGF, CNTN2, ANXA1, PYY, ICAM1, VIP, FASLG, FGF18, IHH, COL11A1, NTS, FIRRM, NTF3, B2M, FGF20, TGFA, SELPLG, CRIPTO, TNFSF13B, PENK, SORBS1, NTN3, SERPINE1, CLCF1, CCL25, SEMA4A, IL15, IFNA14, SEMA3A, WNT3A, CD55, SPINT1, COL2A1, QRFP, IFNA8, FGF6, IBSP, IGF1, CALM1, MMP1, INHA, NRG1, CXCL11, A2M, COL4A6, ADAM17, NTN1, FGF2, NODAL, LY86, PLAT, FARP2, TF, CTF1, PRL, CCL20, LIN7C, PNOC, CSF1, MUC2, FN1, GHRL, CXCL12, PSEN1, SEMA5A, COL1A2, FGF9, JAG2, LPL, LIF, HLA-A, WNT7A, NPNT, PTN, CCL11, PPBP, THPO, DLL4, NPW, HLA-G, VWF, KISS1, GHRH, ADAM2, HLA-B, IL1RN, GDNF, ALOX5AP, IL5, IL17A, WNT1, MFGE8, ANGPT1, FGF1, PROK2, MEPE, GAST, COL18A1, GAS6, LHB, IL27, FGF8, NRG2, TGFB1, TNFSF15, CELA3B, AGRN, GZMB, PSAP, GNAI2, CNTF, ARF1, EPO, RTN4, F8, NGF, RBP4, CCK, CAMP, CCL27, APOC3, CRH, IGFBP4, HBEGF, NPPA, HGF, BMP4, FGF19, HSPG2, LAMA4, PIP, BMP2, HP, IL9, INHBE, TCN2, GDF10, IL2, TRH, OMG, CUBN, CCL2, CCL16, CGA, JAG1, GH1, C5, BTLA, CCL5, NPS, IL7, COL4A3, COL4A1, KITLG, ARTN, BMP6, MLN, LAMA2, SEMA3E, EREG, GDF2, CXCL5, LY6G5C, GDF9, TNFSF18, NMB, DEFB1, LTF, PDGFD, APLN, COL4A5, CCL4, TGFB2, WNT16, SEMA7A, DEFB4A, GRP, NUCB2, CALCB, P4HB, LAMA5, EFNB3, WNT2, ANGPTL2, PI3, IFNG, TNFSF14, LEP, CLEC3A, DLK1, IL12A, CALM2, PROC, CXCL10, GNRH1, NCAN, CD40LG, CXCL13, GNAS, ADAM12, GIP, EBI3, FGF21, INHBA, HSPA1A, CCL1, BMP15, COL5A2, WNT3

Column: ncomms8866-s3.xlsx-STRING_binding-Receptor_ApprovedSymbol
Caption: Supplementary Data 2Curated and putative ligand-receptor pairs in human
Genes (485): PRLR, FPR3, TBXA2R, ITGAD, PLXNA3, MCHR1, EPHB6, KIR2DL1, ITGA9, PTH2R, TLR4, THBD, CD247, NECTIN1, KLRC1, PDGFRB, CD1B, IL1R1, BMPR1B, FLT4, ITGB2, IL23R, CCR10, MET, KIR3DL2, NPTN, FLT1, PLSCR4, TIE1, SELP, NEO1, LILRA3, OPRK1, CCKAR, PTH1R, SDC2, F3, ITGA6, NT5E, LRP5, TACR1, HTR2A, ITGA1, CD63, ERBB3, FAS, IL5RA, ACVR1B, TNFRSF4, RAMP3, F2RL2, MC4R, RYK, TNFRSF17, ADGRE2, CD46, EPHA3, KIR3DL1, KCNJ4, ADGRL4, APLNR, TLR1, TACR3, OR1E1, EPOR, LRRC4C, PLAUR, S1PR5, IL1RAP, NOTCH1, KREMEN2, CNTFR, SMO, IL17RC, AQP6, EPHB3, CDH6, EPHA1, ERBB2, ITGA2B, FZD2, IL2RB, NRCAM, IL18RAP, ST14, SIRPG, SORT1, GP1BB, SLC17A7, GRPR, ASGR1, SORCS3, SLC45A3, SLC9C2, LSR, CD4, OPRM1, KIDINS220, NGFR, ITGAL, CMKLR1, TRAF3, SLC18A2, UNC5C, CLEC2B, CLEC4M, BDKRB1, FZD8, PTGIR, CD9, IFNGR2, TFRC, CD79A, TNFRSF11B, UNC5B, IL10RB, PLPP6, OXTR, GCGR, IL17RA, EPHA5, MRC2, CXCR2, TNFRSF8, CACNA1C, CCR6, LRP8, IL27RA, GALR1, RET, DDR1, EPHA7, CD44, F2R, CD47, MCHR2, IGF1R, CXCR3, KIR2DL3, LRP1, TGFBR2, NRP1, NPR3, CD19, ALOX5, SIRPA, F2RL1, ITGB1, CHRM3, IL36R, TNFRSF1B, IFNGR1, GPC1, NPY4R, SELE, FGFRL1, CD81, PLXND1, EPHB4, MOG, FGFR3, NTSR1, EPHA4, HCRTR1, IL7R, S1PR1, NPBWR1, FPR2, AGTR2, C5AR1, EDNRB, SLC18A3, GP9, SCTR, SCN10A, DYSF, VLDLR, CCR3, PROKR1, ACKR3, IL6ST, NPY2R, IL15RA, CX3CR1, SSTR2, PLXNA4, ACVR2B, BMPR2, SLC44A5, S1PR3, VIPR2, ITGAM, TREM2, ERBB4, BOC, ACVR2A, CD48, EPHA8, PRLHR, IFITM1, CD72, FLT3, TRAF2, CCR8, GRM5, MERTK, MAGED1, TLR7, SELL, TACR2, CALCR, AVPR2, ITGA5, F2RL3, SLC5A11, KDR, NTSR2, TNFRSF13B, CD180, CCR2, CDH7, BDKRB2, TNFRSF1A, NRP2, ASIC3, FZD1, ATP6AP2, LIFR, C5AR2, SSTR3, INSR, IL4R, FSHR, HLA-F, NECTIN2, RTN4RL1, ADCY1, LILRB1, TNFRSF10D, ENG, ERAP1, ACVR1, ADIPOR1, LHCGR, EPHB1, MYLK, TNFRSF6B, NPFFR1, GYPE, SDC3, CNTNAP2, CHRNA4, DCHS1, IGF2R, AMHR2, CALCRL, FZD10, ITGA3, TEK, NPFFR2, GNRHR, CSF1R, IL22RA1, NMBR, ATP1A3, KISS1R, AGTR1, FZD9, TNFRSF14, GFRA2, ITGB4, TNFRSF21, KLRD1, IL18R1, CR1, GFRA4, NRXN1, ITGAX, CD1A, ITGA11, CD27, OSMR, CSF2RB, GFRA3, NTRK3, IL20RA, NTRK1, LYVE1, ITGAV, GHR, IL20RB, GJB2, PTCH2, CNTN1, GPR39, BCAM, LRP6, RAMP1, CCR9, IL12RB2, FZD6, TRHR, CXCR4, RXFP2, IL13RA2, OCLN, MC2R, CCRL2, KIT, IL22RA2, FZD5, IL1R2, P2RX7, BEX3, PTPRA, GP1BA, ASGR2, GPC2, PGRMC1, FZD7, NPR1, FGFR4, GHSR, NOTCH3, PROKR2, HTR2C, CD5, ESAM, LY96, AXL, PLD2, CACHD1, NECTIN3, LEPR, DRD4, SDC1, PGAP6, TGFBR1, FGFR2, CD36, PLXNC1, IL6R, TYRO3, OLR1, MC3R, ACKR2, NOTCH2, NPBWR2, P2RY12, PLXNA1, KLRK1, CLEC10A, ADCY8, EDNRA, IL21R, CDH2, CXCR6, HJV, ROBO4, AGR2, GALR3, SSTR5, MC5R, CD3D, PTPRZ1, GPC5, GABBR2, KLRG1, OPRD1, TNFRSF10A, CXCR1, CD3G, ITGB5, CDH19, ITGA4, GHRHR, IL12RB1, IL2RA, CCR7, QRFPR, NCSTN, ITGB8, GALR2, TLR9, ADCY9, CCKBR, TFR2, IL10RA, CCR5, PHEX, ITGA10, KREMEN1, NCR3, EGFR, SDC4, UNC5D, IFNLR1, NPSR1, TNFRSF10B, SLC16A4, TSHR, SIRPB1, ADCY7, NECTIN4, LILRB2, STRA6, ITGB7, MPL, C3AR1, ITGA2, TNFRSF13C, TGFBR3, TRPC5, CAV1, CXCR5, S1PR4, LRP2, PTCH1, GLP2R, CCR1, NPY5R, ACKR1, KCNQ5, ROR2, ITGA7, VIPR1, CRHR1, ABCA1, COL17A1, CSF2RA, GP6, GFRA1, IFNAR1, LRRC4, KCNQ1, LY6G6C, NPY1R, GPR162, PLXNB1, LDLR, SSTR1, DCC, MLNR, HFE, HHIP, PTPRD, GLP1R, ITGB6, CDON, CNR1, PLXNB3, CD40, NMUR2, CD109, EPHA2, IL3RA, OPRL1, RTN4R, PLXNA2, BRS3, FGFR1, EPHB2, IFNAR2, KCNQ3, CD151, TNFRSF18, NMUR1, NPR2, ALK, SSTR4, ACVR1C, CRLF1, ITGA8, NTRK2, EPHA6, IL9R, VANGL1, IL13RA1, PDGFRA, NOTCH4, TLR2, MTNR1A, SCN4A, SCARB1, UNC5A

Column: ncomms8866-s3.xlsx-STRING_experiment-Ligand_ApprovedSymbol
Caption: Supplementary Data 2Curated and putative ligand-receptor pairs in human
Genes (234): TF, HLA-A, EFNA3, NRG1, CCL3, ARF1, VEGFD, NPW, C3, CCL1, TNF, F2, KNG1, TNFSF13B, FGF1, HLA-C, TNFSF15, APP, SEMA7A, BMP6, A2M, CXCL9, VEGFC, IFNL1, IGF1, IL1RN, IL15, GNAI2, IL2, FASLG, INHBB, SLIT2, IL34, CCL7, CCL22, ICAM1, APOB, NTNG1, NTS, SEMA4D, ANGPT4, KITLG, CALM2, IHH, VTN, NLGN1, LIN7C, CD40LG, CXCL13, GDNF, HGF, CCL27, VEGFA, TGFB2, FGF10, INHBA, IL23A, NTN1, CCL16, CXCL5, CCL25, INSL3, NTF4, IL16, BDNF, RELN, IL4, CCL5, FLT3LG, COL1A2, NMU, IL7, MELTF, SEMA3A, SHH, IL17F, CSF2, THBS1, NMB, IL9, IL11, CCL13, PDGFC, ANGPT2, FGF23, CSHL1, NRTN, ICAM3, FGF3, LIF, HLA-G, IL10, IL12B, FSHB, CGB8, COL2A1, TNFSF9, CCL3L3, NPPB, EFNA5, CLCF1, WNT1, PROC, PLAU, NGF, CDH1, CCL2, VEGFB, IL21, PTGS2, NPPA, DCN, CXCL10, DHH, CXCL11, EFNB3, PDGFA, GDF5, NTF3, DLL1, ICAM5, CORT, PPBP, TNFSF11, FGF5, LTA, HLA-E, IL1B, IL20, VWF, JAG1, CXCL12, NPY, TNFSF4, FGF6, IL6, ADAM10, WNT3A, IL5, CXCL1, CALR, NPPC, COL1A1, GH1, IL12A, PNOC, FGF2, CCL17, GAS6, SCT, EFNA1, PRL, TNFSF8, PTN, DKK1, EFNB1, EFNB2, GCG, IL22, CGA, CCL23, SHANK1, B2M, CX3CL1, PDGFB, MMP1, PLAT, IFNB1, TAC1, EDA, LY86, TGFA, BTLA, TNFSF10, CNTF, IL3, FGF4, THPO, UCN, IFNA2, TGFB1, TAC3, FN1, TGFB3, CALM1, SELPLG, APOE, POMC, CALCA, TNFSF14, GIP, NTNG2, F7, CCK, CCL14, F10, TNFSF18, CCL11, BMP4, CCL20, BMP7, IL13, ARTN, CCN1, GDF2, CRH, LEP, ANGPT1, IFNA8, FGF8, LAMA5, EFNA2, IFNG, IFNW1, EPO, GDF11, FGF9, LPL, CCL21, FGF7, EGF, PGF, NLGN3, NRG2, AFDN, PSEN1, BMP2, AGRP, CXCL8, CSF1, NPB, CCL24, OSM, DKK2

Column: ncomms8866-s3.xlsx-STRING_experiment-Receptor_ApprovedSymbol
Caption: Supplementary Data 2Curated and putative ligand-receptor pairs in human
Genes (235): TNFRSF4, FLT1, TACR1, CXCR4, ITGB2, PTPRM, GFRA1, NOTCH3, GLP1R, OPRL1, TNFRSF25, IL1R1, EPHA3, CD1A, CD93, IL1R2, SSTR1, PDGFRB, GRM7, MIP, MC4R, IL22RA1, BOC, CD4, SORT1, NEO1, IL20RA, KREMEN1, CSF2RB, LTBR, IFNLR1, TNFRSF10D, IL36R, NRP1, INSR, CACNA1C, PTPRZ1, CCKBR, FGFR3, PDGFRA, TNFRSF8, MYLK, EPHA4, CD180, KIR2DL3, SSTR5, GIPR, TNFRSF13C, IL6R, NPBWR1, IL22RA2, ACVR1B, PRLR, EPHB6, TGFBR2, IL10RB, NCSTN, TRAF2, CCR1, ERBB3, SSTR2, ITGAV, ITGA2, CD72, NMBR, CCR8, CALCRL, IL3RA, BMPR1B, SIRPA, CD40, CXCR2, PLXNC1, LRP1, F2R, CDON, UNC5C, NECTIN1, LILRB2, KDR, IL5RA, F3, EPHA1, ITGAX, ACKR2, GPC1, EDAR, BCAM, NECTIN2, SIRPG, SIRPB1, EGFR, NPR3, NRXN1, NOTCH2, ERBB4, TGFBR1, MC5R, CNTFR, TNFRSF11B, TEK, LRRC4, VLDLR, ACVR2A, MTNR1A, IL7R, NMUR1, LRRC4C, NGFR, ITGB1, IL2RA, CCR6, IFNAR1, EPHA7, CCR2, ENG, CCR10, IL2RB, NTRK1, NMUR2, TYRO3, KLRC1, SDC1, ITGA5, PLXNB1, NECTIN4, CXCR3, GRM5, DCC, LRP6, EPOR, PLXNA1, MET, IL17RA, IL21R, TIE1, KCNN4, NECTIN3, IL11RA, TNFRSF9, KIR3DL1, LIFR, AXL, LRP2, NPR2, CAV1, CX3CR1, ITGAM, FGFR1, FGFR4, HFE, NTRK3, EPHA2, TGFBR3, CSF2RA, KLRD1, CCR7, CCR5, CCR3, TNFRSF18, EPHA6, KIT, IL15RA, GHR, TNFRSF13B, IFNAR2, CCR4, MPL, FLT3, SSTR4, KCNJ4, FAS, PROCR, TNFRSF1B, TNFRSF1A, GFRA2, LRP8, BMPR2, FZD8, IGF1R, CCKAR, EPHA5, SSTR3, GP1BA, IL13RA1, ACVR2B, IL13RA2, ALK, NPY1R, NTSR1, IFNGR1, TNFRSF10A, IL6ST, CALCR, TNFRSF14, EPHB4, CRHR1, CCR9, PLD2, THBD, CXCR1, ITGA2B, GFRA3, HHIP, NTRK2, FSHR, CXCR5, IL4R, LILRB1, SDC3, FGFR2, SELP, FLT4, ACKR1, TACR3, PLAUR, KIR2DL1, TACR2, IL20RB, CSF1R, IL1RAP, KLRG1, TFRC, ITGAL, IL12RB1, TNFRSF17, CD1B, TNFRSF6B, IL10RA, IL9R, NOTCH1, TNFRSF10B, LEPR, SCTR, RXFP2

Column: ncomms8866-s7.xlsx-Max_signaling_pairs-Ligand; ncomms8866-s6.xlsx-RL_pairs_in_fig3d-Ligand
Caption: Supplementary Data 6Major signalling pairs of cells based on maximum receptor and ligand expression values and extended Gene Ontology enrichment analysis results
Genes (446): TNFSF8, FASLG, IGFL1, TGFB2, SCT, THBS1, CD34, CCL1, LEFTY2, SEMA3E, C1QB, RSPO2, COL5A1, HAS2, SELPLG, LRP1B, IL11, FGF18, LIPH, BGN, RSPO4, WNT7B, BTLA, TNFSF12, HSPG2, NDP, F12, ICAM4, TGFB3, IL16, EFNA1, DKK2, IGFL2, B2M, SERPINE1, VCAM1, L1CAM, PLAT, CRIPTO, LAMA1, CXCL10, FGA, CCN1, RTN4, SORBS1, NMB, LIPC, FGF7, NAMPT, NID2, TNC, XCL1, PODXL2, SEMA4G, FGB, COL3A1, CCL4, COL5A3, GSTP1, FBLN2, CXCL6, THPO, DLL4, ANXA1, RSPO3, CD14, S100A9, S100A8, WNT2, MMP9, NPPB, CTHRC1, ORM1, RNASE2, MDK, PTMA, CGN, SST, NTN1, IL6, TGFA, SERPINE2, MFAP2, CXCL3, IL1B, ARTN, EPGN, NLGN3, SEMA4A, SEMA6D, EDN3, APLN, APP, HSP90AA1, LTBP3, F9, IFNG, LIF, COL4A5, CCL3, COL4A6, SEMA6A, NXPH3, HLA-G, ADAM12, TNFSF4, ZG16B, SEMA4D, SHH, CCL22, COL4A2, HMGB1, LRPAP1, NGF, AFDN, TNFSF14, ACE, CD70, IL24, CP, PLTP, SEMA3C, IL5, CCL23, CCL14, MFGE8, TIMP2, CCL13, PNOC, VEGFB, MBL2, ADAM28, IL10, CD5L, SHANK1, CRH, IL1A, F2, HLA-A, RIMS1, PF4, TNFSF18, SFRP1, ICAM5, RGMA, COL5A2, INHA, CXCL11, PROC, CCL24, NPNT, TFPI, APOD, AGT, FGF19, SLIT2, IGF2, JAG2, SEMA4B, JAG1, PDGFC, IL23A, SEMA7A, SYTL3, BMP6, CHAD, SEMA4F, ANGPTL3, TNFSF13B, CCL5, PDGFD, GZMB, COLQ, VIM, VEGFA, CD55, CXCL5, GUCA2A, APOE, WNT7A, BMP7, UCN2, CCL16, IL7, SEMA5A, SERPINA7, PPBP, VCAN, PDAP1, CXCL2, TIMP1, EFNB3, ADAM10, VEGFC, KISS1, VEGFD, IFNL1, NRG4, CCL20, NRG1, THBS2, RBP4, SEMA4C, BST1, KNG1, ADM2, LCN2, CCL8, CCK, RELN, COL11A1, SEMA3D, IGFL3, SCGB3A2, CD40LG, TF, COL14A1, MMP2, TNFSF13, ADM, CCL17, FN1, EDN2, XCL2, NODAL, EDIL3, RPS19, COL8A1, IL18, FGF1, EFNB1, SPINT1, LAMB2, PTHLH, SAA1, LIN7C, CNTN2, CCL7, ANGPTL1, CSF1, CCL27, IL13, CXCL1, GPC3, BDNF, GNAS, CRP, PIGF, BMP2, ICAM1, ADAM17, TNFSF10, FGF5, NTN4, CCL11, PRL, GDF11, GNAI2, HLA-E, LAMA2, OLFM2, HGF, C4BPA, A2M, ALB, IL31, TSLP, NMU, SERPING1, EBI3, C1QTNF5, EFNA4, SLIT3, MFAP5, FGG, HBEGF, CX3CL1, COL1A2, BMP4, MMP1, DEFB1, GDF5, NTS, SEMA3F, INHBA, CXCL8, PTN, SCGB3A1, NLGN1, ADAM23, DKK1, SEMA3A, DCN, FGL1, LGALS3BP, EDN1, ANGPT2, ADCYAP1, LAMA5, ADIPOQ, WNT4, ANGPT1, CDH1, MMP13, NTNG2, LAMA3, CALR, TNF, IGF1, ITIH2, LY86, COL18A1, SPINK1, CXCL16, ADAM15, CD24, LPL, ITGB3BP, EFNA3, F13A1, VTN, F7, C3, PRSS23, COL4A4, PIP, DLK2, MFNG, NPY, LTA, PTDSS1, AVP, LAMB1, GDF6, IL15, TG, COL4A1, SPP1, F10, ICAM2, VASP, COL1A1, YARS1, RGMB, HLA-B, PCSK9, PDGFA, ARF1, FBN1, HRAS, AGRN, FLT3LG, HP, IGFBP4, CCL18, GDF2, PODXL, CCN2, FBLN1, PTGS2, EFNA5, IHH, GPI, MYOC, ZP3, CXCL12, PENK, HLA-C, TNFSF15, GAS6, NRG3, CAMP, MMP12, LTF, LTB, TNFSF9, SEMA3G, CTF1, PDGFB, RAET1E, CFH, PSEN1, OSM, F11, CXCL9, LAMC2, RARRES2, CCL21, EREG, DLL1, PSAP, INHBC, ADAM9, CSF3, LTBP1, C1QA, CCL26, TIMP3, CCL2, FCN2, SERPINC1, AHSG, F8, C5, SOST, COL2A1, VWF, EFEMP1, FGF4, FGF13, LEP, APOB, TGM2, CCL28, CXCL13, IL3, PON2, SEMA3B, DLK1, PROS1, WNT5A, NTF3, SERPINA1, TGFB1, CCL15, FGF21, SHBG, ULBP2, MMP7, NID1, IL17B, CALCA, TCTN1, ICAM3, GHRL, PLAU, ANOS1, REN, KITLG, EFEMP2, HEBP1, NCAM1, MUC2, IL1RN, PGF, CSF2

Column: ncomms8866-s7.xlsx-Max_signaling_pairs-Receptor; ncomms8866-s6.xlsx-RL_pairs_in_fig3d-Receptor
Caption: Supplementary Data 6Major signalling pairs of cells based on maximum receptor and ligand expression values and extended Gene Ontology enrichment analysis results
Genes (438): ITGA2, CD40, IL36R, SDC1, CCR1, NECTIN4, DDR1, SCN5A, LSR, XCR1, SSTR1, OSMR, CXCR6, CSF2RA, CSF1R, BMPR1A, MUSK, IGF1R, ITGA8, IL11RA, CNTNAP1, FGFR2, SLC40A1, TGFBR3, ADRB2, TREM2, LRP1, PLXND1, UNC5D, AMFR, EPHB6, FZD5, ACVR2B, DDR2, CCR7, CCR8, ASGR2, FZD2, TNFRSF17, EPHB1, ADIPOR2, CSF2RB, HJV, KREMEN2, NPR2, EPHA2, CD151, HHIP, ALK, NTRK1, HTR2A, NPY4R, TNFRSF1B, INSR, SCARF1, DYSF, APLP2, RHAG, THBD, IL10RA, PTH1R, BDKRB2, PTGDR2, FZD3, PTPRZ1, AVPR1A, PLXNB1, IL1R1, MET, ROBO3, NRXN3, BMPR2, IL15RA, ENG, GUCY2C, EPHA3, KEL, EPHA7, BOC, OPRL1, CCR5, KREMEN1, NOTCH4, PLXNA4, CACNA1C, ITGB3, ERBB4, FZD1, ACKR4, CELSR1, PTPRM, EPHB4, RHBDL2, APLNR, UNC5A, CD177, EDNRA, NRXN1, TNFRSF19, NRSN1, PLD2, TFRC, CCR2, LILRB1, ACVR1C, ITGA1, FPR1, GRPR, PVR, NRP2, KCNJ15, NMUR1, IL27RA, FZD10, SDC3, KLRK1, CMKLR1, TMEM67, ITGB2, LILRA3, IL6ST, KLRD1, TMEM222, CD1A, ITGB5, SSTR2, UNC5C, LRP8, KLB, ROBO4, IL22RA1, NPY1R, TNFRSF8, ROBO1, CX3CR1, ITGAX, LGR5, TRAF2, RET, LDLR, ADRA2B, CDH10, COL13A1, AXL, KIT, ITGB6, CD72, CD79A, SORL1, ACKR2, IL2RB, HMMR, ITGAM, PTPRS, GPC1, FGFR1, TNFRSF12A, PLXNA3, IFNGR1, BDKRB1, FGFR3, CXCR5, IL2RG, TNFRSF14, GP9, PTPRF, SELL, CCR3, NCSTN, PLXNB3, EPHB3, TNFRSF11B, PLSCR4, PTGDR, FLT3, TNFRSF4, LRP6, CXCR2, IL31RA, DCBLD2, NTSR1, PROCR, TBXA2R, EPHA4, CNR1, LRP2, STRA6, ACVR1B, IL5RA, GPR39, CXCR4, NT5E, C3AR1, PTH2R, LHCGR, BCAM, PLAUR, CD47, TGFBR1, CATSPER1, NTRK3, CD74, ITGAV, SCARB1, CXCR1, TNFRSF18, CSF3R, FLT4, JMJD6, LPAR2, ATP1A3, SMO, ACKR3, NEO1, ITGA3, P2RY12, NECTIN1, CD44, NTRK2, KISS1R, VTCN1, IL20RB, VIPR1, ITGA2B, LPAR1, TNFRSF1A, KCNJ10, CD4, ABCA1, TNFRSF10B, NPR3, ITGAE, CLDN4, PDGFRB, ADRA2A, TNFRSF13C, TFR2, PLXNB2, NRP1, ROBO2, NPR1, IL3RA, IL18RAP, LILRB2, FPR2, F2RL2, F3, CD27, CALCRL, NRCAM, FZD6, CDH5, ADCYAP1R1, TYRO3, ASGR1, BMPR1B, FLT1, ACKR1, CMKLR2, GFRA1, ITGB8, BEX3, AGR2, RAMP2, CD180, NOTCH3, LRRC4, IL1R2, CD63, CD93, CFTR, ITGA4, ADGRG1, FZD9, CD9, FGFR4, CD81, DCC, SORT1, LINGO1, IL10RB, CNTN1, TEK, PLXNC1, OXTR, PTPRU, AQP1, CSPG4, GCGR, CD5, ADGRB2, MRGPRX2, CNTNAP2, TNFRSF13B, LTBR, PTPRB, ACVR2A, KIR2DL1, LIFR, CXCR3, KLRC1, IL18R1, ACVRL1, TIE1, CCKAR, EPHA5, LRP5, ROR1, IFNGR2, IL13RA2, SDC4, RPSA, NRXN2, VLDLR, CANX, HLA-F, KCNA3, TYROBP, LRP4, ERBB2, IL4R, IL12RB1, RAMP1, ITGA7, OGFR, FZD4, S1PR1, SLC37A1, IL13RA1, LPAR3, ITGB4, EDNRB, VIPR2, TGFBR2, IFNLR1, ROR2, MCAM, ST14, CD46, IGFLR1, FAP, IL1RAP, ERG28, ERBB3, F2RL1, MPL, KCND2, C5AR1, ITGA6, SELP, LEPR, CCR4, CCRL2, TNFRSF25, TNFRSF9, IL6R, SDC2, TNFRSF10A, CD82, PTGIR, EPHA1, BAMBI, ADCY1, ITGA10, TNFRSF6B, TLR4, RYK, LRP11, KIR2DS4, IL2RA, ADORA2B, ITGB7, MFRP, ITGA5, GPC4, ITGA9, CDON, EPOR, KDR, CCR6, FAS, TLR2, NGFR, IGF2R, FPR3, UNC5B, DRD2, GPR37, ITGAL, F2RL3, F2R, TLR5, PLXNA2, NOTCH1, SCN8A, HFE, NPY5R, CD1B, ATP6AP2, SLC16A2, LGR6, KIR2DL3, IL7R, TSPAN1, EGFR, TNFRSF21, F11R, GPIHBP1, FCER1A, ADIPOR1, NECTIN3, MERTK, CR1, TNFRSF10C, NECTIN2, ITGA11, ADORA1, TMPRSS6, ITGB1, IL17RB, LGR4, HRH4, EPHB2, CRHR1, PRLR, CAV1, ACVR1, OLR1, MARCO, TLR6, TLR9, CD19, TNFRSF10D, PDGFRA, SELE, C5AR2, CD36, GP1BA

Column: ncomms8866-s7.xlsx-gene_lists-Background_all_receptors_all_ligands
Caption: Supplementary Data 6Major signalling pairs of cells based on maximum receptor and ligand expression values and extended Gene Ontology enrichment analysis results
Genes (884): FBN1, SYTL3, BAMBI, PTPRS, CNTN2, CX3CR1, IL11RA, TSLP, ANXA1, FGF1, MMP2, PTGS2, PLXNA2, LILRB1, TLR4, NMUR1, PDGFRA, RTN4, CSF2RA, KISS1R, FGF5, BMPR1B, C5AR1, IL1A, EFNA4, EPGN, ITGB2, TIMP3, ITGB1, TYRO3, XCR1, L1CAM, CD55, MET, CD63, ADRA2B, CCL11, VEGFC, RBP4, AFDN, IL1RN, GPC3, NID2, NTF3, HP, NTNG2, ADIPOR1, ROBO2, CCL7, NPY, LRP2, REN, FPR2, CD36, CNTNAP2, CCL24, LIFR, LGR6, LPAR3, COL8A1, GAS6, SCGB3A2, IL11, KLRC1, PSAP, NOTCH3, GPI, TNFRSF10C, CLDN4, IL5RA, LAMB1, CCR5, AMFR, UNC5D, SHH, ITIH2, PRL, IL5, KCNJ15, CD47, CXCL13, PLXNA4, PGF, TFRC, NPNT, LGR4, EFNB3, CD72, ENG, C3, IFNGR1, A2M, ADCYAP1R1, LDLR, GP9, IL15RA, CXCL10, SELPLG, VCAM1, FZD5, FGF13, CXCR5, NPY4R, CTF1, PPBP, F2, LRRC4, PLXNA3, CD1A, KREMEN1, NRXN2, IL31, MCAM, TSPAN1, CELSR1, F2RL3, CDH1, ACKR4, KLB, BCAM, ADRB2, IFNGR2, LRP1, TLR2, ERBB2, CCL16, VEGFD, IL16, SAA1, CRP, CCN2, EPHB3, MFRP, FGFR2, MYOC, NRG1, PLD2, ITGB3BP, PLXNB2, FGL1, FZD2, CSPG4, FZD6, NRG4, CD27, MFGE8, IFNL1, LHCGR, PTDSS1, HRAS, SDC4, IGF1R, ACVRL1, SHANK1, PF4, OLR1, TNFRSF4, NTSR1, CCL17, LILRA3, IHH, EFEMP1, SFRP1, SERPINE1, DCC, CCL5, CCL18, CCL21, BDNF, NTRK3, NRCAM, CD44, RGMB, F9, FAP, ARF1, TRAF2, GP1BA, TREM2, NPR1, ADORA1, NMU, INSR, KCNJ10, PSEN1, ROBO3, LRP1B, HLA-B, EDNRA, KIR2DL3, PCSK9, COLQ, NEO1, CSF2, LTA, EFNB1, ITGB3, IL13RA2, IL6ST, KITLG, COL14A1, ITGA3, ITGB8, SEMA4B, SEMA5A, SEMA3D, C3AR1, SEMA3F, F11, PTPRF, SCN5A, S100A8, FGB, BGN, ITGA9, CD74, SEMA3B, P2RY12, FZD1, KISS1, ACKR1, CD151, PDGFRB, CCR8, CXCR4, SSTR1, PTPRM, CACNA1C, LCN2, AVP, APOB, SERPINE2, VCAN, LEFTY2, CD1B, BDKRB2, CCL14, ANGPT1, ALB, SCN8A, TGFBR2, MFAP5, CXCL2, GUCY2C, EPHA3, CD40, NECTIN4, C1QTNF5, GUCA2A, CCL15, CCL23, SEMA3G, SEMA4D, NRXN3, SELL, SERPINA7, PDGFC, EPHB2, HSPG2, PTGDR2, LPAR2, COL13A1, SEMA6A, RET, TMEM67, CSF1R, RPSA, FN1, ACVR1, CCL2, CCL27, HSP90AA1, RSPO2, VTN, S100A9, IL10RA, FLT4, TLR9, BDKRB1, GDF5, YARS1, ITGAE, CCR2, ADIPOQ, ROBO4, THBS1, HGF, ITGAL, DRD2, TMEM222, ADGRG1, CGN, DCN, ANGPT2, SLIT3, LTBP1, SORL1, BEX3, SDC2, ITGA1, FLT3LG, EFEMP2, NTN1, CATSPER1, COL4A5, CP, NCAM1, PLAT, BST1, EBI3, NRXN1, RELN, TNFRSF11B, PDAP1, TNFRSF6B, LAMA5, PIP, GPR37, GSTP1, NRG3, NPY5R, ICAM2, S1PR1, C1QA, SDC3, FZD9, LAMC2, SLIT2, TF, SPP1, NXPH3, MBL2, ERBB3, RSPO3, FLT1, PLXND1, CCK, PLXNB1, ITGA2, FGF19, DDR1, TIMP2, SEMA4A, TIMP1, WNT7B, TNFRSF10A, NMB, CRHR1, AGRN, CD5, TYROBP, FZD4, HJV, SEMA7A, BMP4, CALCA, IL24, THBS2, CMKLR2, PRSS23, IL13RA1, LY86, IL17RB, HLA-A, CNR1, COL4A4, TNF, RAMP1, CD82, CCRL2, AVPR1A, IL6R, PTH2R, IGFBP4, FGF18, TMPRSS6, INHBA, EDIL3, OGFR, DEFB1, NRP2, C4BPA, ANGPTL3, IL18R1, CXCR1, DLL1, RARRES2, ITGB4, ADM, WNT7A, SMO, RIMS1, C5AR2, LINGO1, TNFRSF14, APOE, CD93, LAMA1, TNFSF18, IL10, CD180, CXCL9, CCL26, ATP1A3, LAMB2, ITGB7, COL4A6, UNC5A, NTS, IL4R, NPR3, ABCA1, FAS, ADGRB2, KIT, PLTP, TNFSF10, DKK2, ROR2, ICAM1, FLT3, ITGAV, APLN, SDC1, MRGPRX2, TNC, HTR2A, VEGFA, SOST, PRLR, CCR3, KCND2, ADAM28, LILRB2, MMP13, IL12RB1, TNFSF9, ITGA5, FCN2, CR1, IL13, CXCL1, CSF2RB, NRP1, ASGR1, PTPRZ1, ITGAM, IGF2, PDGFA, LRP8, CALR, NID1, EPOR, ITGA10, INHBC, FGA, TNFSF13, COL11A1, PDGFD, TNFRSF13C, CALCRL, PNOC, CD4, FGG, MPL, GPC4, ORM1, IL31RA, JAG2, COL1A1, F3, ROR1, DLK1, SORBS1, COL2A1, PVR, APOD, VIM, SPINT1, VIPR1, CXCL8, OLFM2, SEMA4G, CXCR6, IGF2R, CCR6, BMP7, RPS19, CCL8, OSM, EDNRB, PODXL2, CSF3R, NDP, HAS2, GCGR, TNFSF15, RAET1E, RYK, SCARF1, SORT1, LIPH, CRIPTO, IL1R1, MMP12, IL7, CD9, CXCL12, TNFRSF1A, JMJD6, EDN1, EPHA7, FGFR3, EFNA1, GPR39, EFNA5, IL36R, TNFSF4, IL3, RHAG, ZP3, CCL4, HHIP, TGFBR3, CNTN1, CD19, ARTN, APP, LTF, IL20RB, NPY1R, ACVR2B, C5, LSR, PLSCR4, CDON, LRP11, NAMPT, ITGA4, LPAR1, LRP6, TNFRSF9, ACE, CD81, IL27RA, ITGA7, IL1RAP, CXCL5, SELE, CD14, ZG16B, ADM2, ADCY1, IGFL1, MMP7, CXCR2, TFPI, CCR4, FZD10, IFNLR1, IL15, FASLG, NPPB, GNAS, TNFSF14, WNT5A, LPL, TGFBR1, ITGAX, ACKR2, CCN1, JAG1, TLR5, CCL20, COL18A1, MARCO, TGFB2, NGF, KREMEN2, COL5A2, CCKAR, RAMP2, EPHA2, FBLN2, CRH, HRH4, COL1A2, EFNA3, STRA6, BMPR1A, CSF1, VTCN1, PLXNC1, LIF, PTPRB, ASGR2, F13A1, HMGB1, ERBB4, SERPINA1, LRP5, BMP6, CMKLR1, WNT2, NOTCH1, CD5L, ADRA2A, VWF, FGFR1, VLDLR, APLNR, VEGFB, IL22RA1, FPR1, CCL22, EDN2, ACKR3, LEPR, CD40LG, TNFRSF1B, GDF2, IL7R, SERPINC1, BMPR2, TNFSF13B, UCN2, CCR1, F11R, MDK, ITGA6, ACVR1C, TCTN1, CCL13, PTN, THPO, THBD, OPRL1, COL5A1, GDF6, IL6, LTB, ITGB5, COL5A3, EPHB4, XCL2, GFRA1, SEMA6D, FGF7, CD46, EPHA1, NECTIN2, SEMA3A, IL3RA, CD177, DYSF, FGF4, SEMA3E, SCARB1, COL4A2, HLA-E, TNFRSF8, PODXL, DKK1, LEP, TFR2, IL10RB, IL2RG, TLR6, CD24, CAV1, F2R, ADORA2B, F7, COL4A1, SLC16A2, GRPR, SPINK1, TNFRSF12A, NT5E, ACVR2A, TNFRSF18, FPR3, IGFL2, EGFR, KIR2DL1, SERPING1, TNFSF12, CXCL11, ITGA11, EDN3, HEBP1, MUC2, LIN7C, BOC, CXCL16, MERTK, DDR2, TGFB1, SEMA4F, HMMR, B2M, ADAM17, GNAI2, INHA, ADAM15, TNFSF8, MFAP2, LAMA3, MMP1, TBXA2R, CAMP, PROCR, PDGFB, TNFRSF17, CFH, SLC40A1, DCBLD2, ITGA8, NTRK2, KCNA3, PTH1R, AGR2, SSTR2, NECTIN3, RSPO4, C1QB, SCT, SEMA3C, PTGDR, ADAM12, CX3CL1, EPHB6, CCR7, IL1R2, KDR, HLA-F, NECTIN1, XCL1, ROBO1, IL23A, NLGN3, AGT, IGFLR1, FGF21, ICAM4, GPIHBP1, RGMA, GDF11, CDH10, LGALS3BP, F10, HLA-G, RNASE2, TG, KLRK1, CFTR, PLAUR, BTLA, LIPC, DLL4, IGFL3, ADAM23, SCGB3A1, PLAU, NRSN1, PTPRU, RHBDL2, PROC, F2RL1, EREG, TGM2, AHSG, LTBP3, IL2RB, HLA-C, IFNG, LRPAP1, CXCL3, WNT4, CD34, NTRK1, ITGA2B, CD79A, AQP1, IL2RA, CSF3, UNC5C, F8, DLK2, CDH5, NOTCH4, IL18RAP, ANOS1, OXTR, ULBP2, HFE, NCSTN, CNTNAP1, GPC1, NLGN1, MMP9, TNFRSF13B, ADCYAP1, TNFRSF21, TGFB3, NGFR, GHRL, LRP4, FCER1A, PTMA, CD70, IL1B, CXCR3, HBEGF, CCL28, KEL, NPR2, CHAD, TIE1, PTHLH, OSMR, IGF1, SST, CTHRC1, LGR5, SHBG, PENK, PIGF, AXL, FGFR4, ADAM9, ACVR1B, UNC5B, LAMA2, SELP, ICAM3, MFNG, TNFRSF25, CANX, APLP2, ADIPOR2, VASP, PROS1, PON2, BMP2, PLXNB3, TNFRSF10B, TNFRSF19, SLC37A1, KLRD1, KNG1, CCL3, TNFRSF10D, FZD3, VIPR2, TGFA, SEMA4C, COL3A1, FBLN1, F2RL2, EPHB1, NTN4, CCL1, LTBR, NODAL, TEK, MUSK, EPHA5, F12, IL18, EPHA4, PTGIR, IL17B, ITGB6, ADAM10, ALK, KIR2DS4, ATP6AP2, CXCL6, GZMB, ICAM5, ERG28, ST14, ANGPTL1

Column: ncomms8866-s7.xlsx-gene_lists-mesenchymal_mesenchymal
Caption: Supplementary Data 6Major signalling pairs of cells based on maximum receptor and ligand expression values and extended Gene Ontology enrichment analysis results
Genes (130): CXCL12, EFNA5, CNTN1, IL6ST, PDGFD, MUSK, CALR, IL6, INHBA, TIMP1, PDGFRB, NCAM1, CTF1, ITGA10, NPPB, LRP5, ADAM23, TMEM222, IL11, ROR2, LRPAP1, FGF1, ITGA1, NTF3, DDR2, PLAT, NXPH3, TNC, ITGAV, ITGA11, ACKR3, COL1A1, NGFR, TYRO3, CCN1, SERPINE2, ROBO3, EPHA7, NTRK2, CCK, VLDLR, TGFBR1, LAMA1, ITGA3, TGFBR3, NGF, SOST, ITGA7, GPIHBP1, NTSR1, ADORA2B, SEMA3C, NTN1, NPR3, IL11RA, CCL7, RTN4, CCL11, GFRA1, LRP1, FGF7, NID1, COL3A1, ITGB3, EPHB2, COL2A1, COL13A1, GPC1, FGF5, PRSS23, NPR2, LPL, LTBP1, VEGFA, FGFR4, BDNF, CXCL11, ITGB5, NRXN3, NPNT, FN1, TIMP2, TFPI, CD36, NEO1, PDAP1, ACKR4, SLIT2, NT5E, KREMEN2, LAMA2, MMP13, RARRES2, CNTNAP1, SEMA7A, CCN2, FZD1, BAMBI, CD63, FBLN2, LIFR, SORT1, EDIL3, CCL8, SERPINE1, THBS1, COL4A1, CCKAR, AGRN, NID2, CMKLR2, DKK1, FGF18, MDK, GDF5, TGFB3, VEGFB, COL1A2, ITGA8, SEMA3B, TNFRSF19, MYOC, SEMA3A, COL8A1, NTS, NRP1, GAS6, UNC5B, FZD4, MFGE8
